Paper: PMC2761008
Gene lists read by software from the paper's tables and supplementary files (Rummagene). Names were converted to human gene symbols, whatever the organism studied; row order is not kept.

Column: JBB2009-648987.nxml--Genes
Caption: method, we have created the important genes related to pathways and are presented in **Table 4**  The important genes of network associated with genes in cancer pathways. These genes are obtained by combining three sets of hub genes from interaction network, articulation nodes, and from the minimum spanning tree of Gp. We show the specific pathway a gene is involved withCTSBCTSDPSMD7PTPN1RBL2SOD2ATMBIDCASP1CBLBCCNB2CHEK1ETS1FOSGRB10ID2MRE11ANEDD4RRM2SNCATGFB2THBS1TNFRSF1AXRCC6
Genes (24): CASP1, SNCA, CTSB, ATM, TGFB2, RRM2, BID, CCNB2, RBL2, MRE11, GRB10, CBLB, NEDD4, TNFRSF1A, PTPN1, PSMD7, CHEK1, CTSD, FOS, ID2, XRCC6, THBS1, ETS1, SOD2

Column: JBB2009-648987.nxml--Gene
Genes (48): THBS1, MEF2C, MYLK, FOS, CPNE1, MACF1, PTPN1, PRKAR2B, BID, ID2, SOD2, GNAQ, CDC7, RRM2, CCNB2, PPFIA1, ADSL, DDX19B, ETS1, RAB8B, MAD1L1, MRE11, PRSS23, PRKAB2, PAFAH1B2, CTSD, SMARCB1, GLUL, DDX17, RAB27A, CASP1, CHEK1, SNCA, TGFB2, CTSB, RGS20, PSMD7, TNFRSF1A, PCM1, NEDD4, RBL2, ATM, CBLB, RPL31, XRCC6, TPM1, CTTN, ESS2
